Source: Rummagene, which extracts columns of genes from supplementary tables. Genes are given as human symbols even where the study used another organism, and not in the table's order.

Genes (531): A4GALT, ABCA13, ABCA8, ABCG1, ACAT2, ACTN1, ADAMTSL3, ADGRG3, ADRA2A, AFMID, AGPAT2, AKT1, ALAS1, ALOX5AP, AMT, ANAPC15, ANKHD1-EIF4EBP3, ANXA1, ANXA3, APEX1, ARG1, ARHGAP17, ARHGAP9, ARHGDIB, ARHGEF1, ARHGEF2, ARID1A, ARID3A, ARID3B, ARL16, ARNT2, ARRB2, ARRDC1, ASB9, ASTN2, ATF6B, ATG16L2, ATN1, ATP11B, ATP6V0C, ATP7A, ATP8B4, ATXN2L, AZU1, B4GALT5, BCAS3, BCL2A1, BCL6, BEST1, BIN2, BMP2K, BPI, BRD4, C1QL1, C1orf162, C2orf68, C3AR1, C5AR1, C9orf85, CALCOCO1, CAMKK2, CAP1, CAPN3, CAPNS1, CASP2, CBFA2T3, CCDC120, CCDC122, CCDC125, CCDC88B, CCL5, CCSER1, CD177, CD24, CD276, CD37, CD44, CD53, CD68, CDA, CDHR4, CDK14, CDK16, CEACAM1, CEACAM6, CEACAM8, CELF2, CELF3, CFAP54, CFLAR, CGGBP1, CHI3L1, CHP1, CHRNB4, CIBAR2, CIZ1, CLC, CLEC12A, CMTM1, CNN2, CNOT3, CNTRL, COL17A1, COMT, CORO1A, CPNE1, CPNE2, CPSF7, CRISP3, CRTC2, CRYZL1, CSF3R, CST7, CTSG, CTSS, CXCL2, CXCL8, CXCR2, CXCR4, CYB5R3, CYBB, CYFIP2, DACT3, DAGLB, DEFA1, DEFA1B, DEFA4, DENND3, DENND5A, DESI1, DFFA, DLK1, DLST, DMTN, DNM2, DNMT1, DOK3, DOK4, DYSF, ECEL1, EFHD2, EFNB1, EHD1, EHMT1, ELANE, ELFN2, EMB, EMP2, ENTREP3, EPCIP, EPX, ERAL1, ERG, ERLIN1, ETS2, ETV1, EVI2B, EYA2, F8A1, FAM168A, FAM221A, FAM222A, FBLIM1, FBRS, FBXL13, FBXL14, FCAR, FCER1G, FCGR2A, FCGRT, FCN1, FER1L5, FGR, FHIP1B, FLNA, FLOT2, FMNL1, FOXP4, FPR1, FURIN, G0S2, G6PD, GATD1, GCA, GLIS2, GLOD5, GLRX, GMFG, GNAI2, GNG4, GPR108, GPR84, GPSM3, GRAMD1B, GSTT1, GTF2H2C, GTF2IRD2, GTF2IRD2B, GTPBP1, GYS1, H2AC16, H2AC17, H2AC20, H2AC21, H3C3, H4C3, H4C5, HCAR3, HCST, HDAC4, HID1, HINFP, HMGA1, HMGB2, HNF1A, HNRNPUL1, HP, HPCA, HYAL3, ICAM3, IDH3G, IFITM2, IGDCC4, IGF2, IGSF6, IGSF9B, IHO1, IKZF1, IL1B, IL1RN, IL2RG, INIP, INTS11, IRF1, ITGAM, ITGB2, JARID2, KCNA3, KDM6A, KDM6B, KHDC4, KIAA1328, KMT2D, KSR1, L2HGDH, LAPTM5, LCN2, LCP1, LCP2, LDLRAD3, LITAF, LMO2, LMO3, LPCAT3, LRRC57, LRTOMT, LSM12, LST1, LTF, LY6G5B, LYRM2, LYRM4, LYZ, MAGED4, MAP2K7, MAP3K20, MAP4K2, MAPKAPK3, MARK2, MARK3, MCEMP1, MCMBP, MED14, MED18, MED25, METTL2A, MFAP4, MGRN1, MID1IP1, MIPOL1, MMP8, MMP9, MNDA, MOB3A, MORC4, MPO, MRPL4, MRPL57, MRTFA, MS4A3, MSN, MSRB1, MTF1, MTFMT, MTRFR, MTSS2, MXD3, MYADM, MYB, MYD88, MYO1F, NAA60, NAAA, NABP2, NADK, NAMPT, NBEAL2, NBPF8, NCF1, NCF2, NCF4, NCK2, NCKAP5, NDST2, NDUFV3, NECTIN1, NFKBIA, NFKBID, NFS1, NHERF1, NKAIN1, NKAP, NKG7, NOP14, NPC1L1, NUMBL, NVL, ODF2L, OLFM2, OLFM4, OLR1, OST4, OTUB1, P2RY13, PADI4, PCIF1, PDE4D, PEAK1, PEX13, PFKFB3, PGD, PGLYRP1, PGS1, PHACTR4, PHF12, PHKA2, PIGQ, PIK3C2B, PILRA, PIP4P2, PIPOX, PITPNM1, PKNOX1, PLAC8, PLAGL1, PLAGL2, PLAUR, PLBD1, PLEK, PLEKHA6, PLEKHG2, PLIN2, PLP2, PLXNA3, PMF1, PNPLA2, PNPO, POM121, POU5F1, PPP1R13L, PPP1R18, PPP4C, PRAM1, PRG2, PRKCD, PRODH, PROK2, PROSER3, PRR14, PRR19, PRSS27, PRTN3, PRXL2B, PSTPIP2, PTAFR, PTGS2, PTK2B, PTPN18, PTPN6, PTPRE, PTPRF, PYCARD, PYCR1, PYGL, RAB36, RAB4B, RAB8A, RAC2, RAPGEF5, RARA, RASA4B, RASEF, RASGRP3, RASGRP4, RETN, RFLNB, RGS19, RHOG, RICTOR, RNASE2, RNASE3, RNF24, RNF41, RNF44, RPL10, RPL39L, RPUSD3, RSKR, RSPH14, RTL8A, RUNX1, S100A11, S100A12, S100A8, S100A9, S100P, SAMSN1, SCIN, SELL, SEMA4B, SERINC2, SERPINB2, SETD1A, SH2D3C, SH3BGRL3, SH3GL1, SHFL, SHKBP1, SHOX, SIGLEC14, SIGMAR1, SIRPB1, SLA, SLC11A1, SLC29A1, SLC29A4, SLC35E1, SLC43A2, SLC44A2, SLC68A1, SLC6A9, SLC9A4, SMARCC1, SMN1, SNURF, SOD2, SPC25, SPI1, SPICE1, SPN, SPNS1, SREK1IP1, SRGN, STEEP1, STRA6, STX17, STXBP2, TAGAP, TBC1D1, TBC1D13, TBC1D24, TCIRG1, TENM3, THEMIS2, TINF2, TLE4, TLN1, TMC8, TMEM127, TMEM132A, TMEM212, TMEM41A, TMEM45A, TMEM53, TNFAIP8L2-SCNM1, TP53, TP53INP2, TRAPPC1, TRAPPC2, TRIB1, TRIOBP, TRIP11, TRPM5, TSPAN10, TTLL3, TTYH3, TUBB, TUBB2B, TUBG1, TUBGCP6, TYROBP, ULBP3, UNC5A, USP4, VAC14, VNN2, VSTM1, VWA7, WAC, WASF2, WBP1, WDR13, WDR31, XXYLT1, YIPF3, ZBTB7A, ZC3H3, ZDHHC18, ZFP36L2, ZKSCAN3, ZMIZ2, ZNF345, ZNF384, ZNF580, ZNF713, ZNF814, ZNF829, ZNF875, ZSWIM1, ZSWIM8, ZYX
Column: supp_db15-0039_DB150039SupplementaryData3.xlsx-supplemental_table3_heatmap_clu-Unnamed_6
Caption: Supplementary Data

Genes (792): ABHD13, ABLIM2, ACACA, ACAD11, ACAT1, ACBD3, ACBD5, ACBD6, ACLY, ACSL3, ACTR10, ACYP1, ACYP2, ADAM10, ADH5, AFDN, AGAP3, AHCYL1, AHI1, AIDA, AK3, AKIRIN1, AKR1B1, AKT3, ALB, ALCAM, ALDH9A1, ALG13, ALG5, ANAPC5, ANAPC7, ANKFY1, ANKIB1, ANKRD10, ANXA5, AP5M1, APC, APOO, APPL1, APPL2, ARCN1, ARFGAP1, ARFGAP2, ARG2, ARHGAP35, ARHGEF7, ARHGEF9, ARL3, ARL6IP5, ARMCX1, ARMCX3, ARPP19, ARRDC3, ASNSD1, ASXL1, ATF3, ATF4, ATG2B, ATMIN, ATOSA, ATP1B1, ATP2A2, ATP2C1, ATP8B2, ATPAF2, ATRN, ATRX, ATXN2, AUP1, BAIAP3, BBS2, BCAS2, BCCIP, BCL2L11, BCL2L2, BCL9, BCLAF1, BEX4, BIVM, BKGD, BLCAP, BLTP3B, BMI1, BMPR2, BNIP3L, BRAP, BRD1, BRD10, BRD7, BTBD1, BTBD3, BTBD8, BUB3, C1D, C1orf116, C21orf58, C5orf15, CA8, CAB39, CACNA1C, CALM1, CALM2, CAMK2B, CAMK2N1, CAPN2, CAPN7, CAPZA2, CASP3, CBX3, CBY1, CCDC186, CCDC47, CCDC6, CCDC91, CCDC93, CCNL2, CCNT2, CCSER2, CCT3, CCT6A, CD2AP, CDC123, CDC16, CDC42BPA, CDC50A, CDK13, CDK9, CDKN1B, CDKN1C, CDV3, CEBPZ, CELF4, CEP104, CEP20, CEP95, CFAP20, CFAP298, CFAP36, CFAP70, CGRRF1, CHCHD3, CHD1, CHD6, CHMP1B, CHMP3, CHMP4A, CHN1, CHORDC1, CIPC, CISD2, CLN5, CLTC, CMC2, CNBP, CNIH1, CNP, CNST, COMMD4, COMMD6, COPB1, COPS2, COPS6, COX11, COX7A2L, CPB1, CPSF2, CPSF4, CRBN, CREBL2, CRYZ, CSNK2A2, CTDSP2, CTR9, CYB561, CYB5B, CYP51A1, DAAM1, DAXX, DDX5, DENND2B, DERL2, DHX30, DHX40, DHX9, DIP2A, DLD, DLG1, DMAP1, DNAJB1, DNAJB11, DNAJC1, DNM1L, DOCK1, DSP, DST, DTX3, DUSP1, DUSP26, DYNC1LI2, DYNLT2B, DZIP3, EBAG9, EBPL, ECI2, ECPAS, EFR3A, EGLN1, EHBP1, EI24, EID1, EIF2A, EIF2AK3, EIF2S1, EIF2S3, EIF3J, EIF3L, EIF4E, EIF4E2, ELK4, ELP1, EMC2, ENOPH1, ENOSF1, EPB41L2, EPB41L5, EPM2AIP1, ERC1, ERCC6L2, ERLN, ERP44, ERRFI1, ESRP1, ETFDH, ETNK1, EXOC4, FAM133B, FAM171B, FAM174A, FAM174B, FAM204A, FAM20B, FAM32A, FAM3C, FARSA, FARSB, FBXO11, FBXO25, FBXO3, FBXO30, FBXW11, FHIP2B, FKBP3, FMR1, FN3K, FNDC3A, FOXN3, FRG1, FUBP3, FUNDC2, FXR1, FYN, FYTTD1, GABARAPL1, GABRB3, GADD45B, GCC2, GEM, GET1, GET4, GGNBP2, GINM1, GLRX5, GNA13, GNAS, GNL1, GOLGA5, GOLGA6L9, GOLGA8A, GOLGB1, GOLM1, GOLPH3L, GORASP2, GPALPP1, GPN1, GRB14, GRK3, GRSF1, GTF3A, GTF3C6, GTPBP6, HBP1, HDAC3, HDHD2, HEBP1, HECTD1, HINT3, HMG20A, HMGCLL1, HNRNPDL, HNRNPH1, HNRNPH3, HNRNPM, HOOK1, HRAS, HSF2, HSP90AA1, HSPA4, HSPA5, HSPA8, HSPD1, HSPE1, HSPH1, IARS2, ICA1, ICE2, IDI1, IFT25, IFT57, IGFBP3, ING2, INSIG1, IPO7, IQGAP1, ISCA1, ITFG2, JAGN1, JAM3, JKAMP, JUN, JUND, KAT2A, KAT2B, KCNK16, KDM7A, KIAA0232, KIAA1191, KIF21A, KIF22, KIF5B, KLHDC2, KLHL11, KLHL24, KPNA1, KRIT1, KTN1, LAPTM4A, LARP4, LEPROT, LIN7C, LPIN1, LRBA, LRRC23, LRRC47, LSM1, LSM14A, LSM3, LSM6, LSS, LUC7L, LUC7L2, LUC7L3, LYSMD2, LYSMD3, MAN1A2, MANF, MAP2K1, MAP9, MARCHF8, MATCAP1, MATCAP2, MATR3, METTL17, MFSD6, MGST3, MIA3, MIER3, MKNK2, MLF1, MLX, MMS19, MNAT1, MOAP1, MOCS2, MORF4L2, MPHOSPH8, MRGBP, MRLN, MRPL3, MRPL32, MRPL49, MRPL9, MRPS17, MRPS31, MRTFB, MSANTD4, MT1F, MT2A, MTERF2, MTMR12, MTMR7, MTRF1L, MTSS1, MYG1, MYO6, MYT1L, N4BP2L2, NACA, NAGK, NAIP, NAP1L1, NAP1L4, NAPB, NARF, NAXD, NBAS, NBEA, NCBP2, NCOA1, NCOA5, NDFIP1, NDUFA6, NDUFA8, NDUFAF2, NEK9, NEMF, NF1, NGRN, NHLRC2, NINL, NIPA1, NIPBL, NIPSNAP2, NKTR, NMRK1, NOMO3, NOP56, NOP58, NOVA1, NPM1, NR2C2, NRCAM, NUBP1, NUCKS1, NUDT2, NUDT4, OCIAD1, OCIAD2, OCLN, ODC1, ODR4, OFD1, OPA1, ORMDL1, OSGEP, OXLD1, PABPC4, PAFAH1B1, PAIP1, PAPOLA, PARG, PARP2, PARP6, PAXBP1, PAXX, PCDHGB7, PCGF3, PCLO, PCNX2, PDCL3, PDE8B, PDHX, PDS5A, PDXP, PDZRN3, PFKM, PFN2, PGAP4, PGRMC1, PGRMC2, PHF2, PHIP, PHLDB2, PHTF1, PIH1D1, PITHD1, PITPNA, PJA1, PKD2, PLA2G12A, PLA2G1B, PLCB4, PMPCB, PNMA1, PNMA8A, PNRC2, POLI, POLR2C, PON2, PPID, PPIG, PPP1R14B, PPP1R21, PPP1R3E, PPP2R5C, PPP4R3B, PPP6R3, PRELID3B, PREPL, PRKACB, PRKDC, PRKRA, PRNP, PRPF38B, PRPF39, PRPSAP2, PRRC1, PRRC2B, PRUNE1, PRXL2C, PSMD1, PTEN, PTPN13, PTPRA, QSOX2, RAB14, RAB1A, RAB22A, RAB26, RAB5A, RAB5IF, RABEP1, RAD50, RADX, RALGAPA1, RAN, RANBP1, RANBP2, RANGRF, RASGEF1B, RASSF4, RBM3, RBM39, RBM4, RBM4B, RBMX, RC3H2, RCBTB1, RCL1, RDX, REEP5, REG1A, REV1, REXO2, RGPD6, RGS7, RGS9, RHBDD2, RHOT2, RIMKLB, RIOK3, RMP64, RNF103, RNF11, RNF13, RNMT, ROCK1, ROCK2, RPAIN, RPL17-C18orf32, RPL26L1, RPL3, RPRD1A, RPS23, RRM2B, RSF1, RSPRY1, RWDD2B, SAR1B, SATB1, SAYSD1, SC5D, SCAMP1, SCAMP3, SCAPER, SCRN1, SCYL2, SDR39U1, SEC11C, SEC61B, SEC63, SECISBP2L, SELENOI, SELENOK, SELENOS, SELENOW, SENP6, SERBP1, SERGEF, SERINC1, SETX, SFT2D2, SGCB, SGCE, SGPL1, SH3GLB1, SHC2, SHTN1, SIRAL2, SLC20A1, SLC25A36, SLC25A38, SLC25A4, SLC30A9, SLC39A6, SLC39A9, SLC41A3, SLC4A10, SLC71A1, SLK, SLTM, SLU7, SMAD4, SMARCE1, SMC3, SMIM11, SMIM20, SMN1, SMU1, SNAP25, SNRPA1, SNRPN, SNW1, SNX13, SOX6, SPATA7, SPECC1L, SPIDR, SPIN1, SPOP, SPTSSA, SRI, SRP19, SRP54, SRP9, SRSF1, SRSF11, SSB, ST18, ST8SIA3, STAM2, STK24, STK33, STRAP, STX18, STX7, STXBP3, SUCLA2, SUCO, SUDS3, SUPT16H, SUPT7L, SV2A, SYNCRIP, SYT4, TARDBP, TASOR2, TAX1BP1, TBC1D15, TBC1D20, TBC1D9B, TBL1XR1, TCEAL1, TCEAL2, TCEAL3, TCEAL4, TCEAL9, TDP2, TEAD1, TENT4A, TENT5C, TEX261, TFG, THAP5, THOC1, THYN1, TIMM13, TIMM17A, TIPARP, TLK1, TMED2, TMEM126A, TMEM18, TMEM183A, TMEM185A, TMEM245, TMEM259, TMEM263, TMEM41B, TMEM50B, TMF1, TNKS2, TNPO2, TOGARAM1, TOMM20, TOMM70, TPPP3, TRA2B, TRIM2, TRIM37, TRIM44, TSC2, TSC22D3, TSLIG3A, TSPAN13, TSPAN2, TTC1, TTC17, TTC3, TWF1, TXLNG, TXN2, UBE2H, UBE2K, UBE2Q1, UBE3A, UBE4A, UBL3, UBR1, UBR3, UBXN4, UFL1, UGGT2, UNC45A, UNC80, UPF3A, URI1, UROD, USO1, USP11, USP12, USP14, USP16, USP33, USP34, USP40, USP47, VAPB, VEGFB, VIRMA, VMA21, VMA22, VPS13A, VPS26C, VPS29, VPS52, WASHC2A, WASL, WDFY1, WDR48, WDR6, WRNIP1, XPO1, XRN1, XRN2, YES1, YIPF6, YME1L1, YPEL5, YTHDC2, YWHAQ, ZBED5, ZC3H11A, ZC3H14, ZC3H15, ZCCHC14, ZCRB1, ZDHHC2, ZFAND1, ZFHX3, ZMAT1, ZMYM6, ZMYND11, ZNF165, ZNF254, ZNF33A, ZNF37A, ZNF639, ZNF692, ZNF76, ZNF791, ZNG1A, ZXDB
Column: supp_db15-0039_DB150039SupplementaryData3.xlsx-supplemental_table3_heatmap_clu-Unnamed_7
Caption: Supplementary Data

Genes (809): AAK1, AAMDC, AAMP, ABHD14B, ACP1, ADA2, ADNP2, ADSL, AGO2, AK2, AKR1A1, AKR7A2, ALDH1A1, ALDH2, ALG8, ALKBH7, AMFR, ANAPC11, ANKLE2, ANXA7, AP1M2, APEH, APH1B, APRT, AQR, ARFGEF3, ARHGEF12, ARHGEF5, ARL1, ARLN, ARPC3, ARV1, ATG101, ATG4D, ATIC, ATOX1, ATP5F1A, ATP5F1B, ATP5F1C, ATP5F1D, ATP5F1E, ATP5IF1, ATP5MC1, ATP5MC2, ATP5MC3, ATP5ME, ATP5MG, ATP5MJ, ATP5MK, ATP5PB, ATP5PD, ATP5PF, ATP6AP1, ATP6AP2, ATP6V0B, ATP6V0E1, ATP6V0E2, ATP6V1D, ATP6V1F, ATP6V1G1, ATP9A, ATRAID, ATXN10, B4GALT3, B9D1, BABAM1, BABAM2, BAG1, BANF1, BCL10, BEX1, BEX2, BEX5, BICRAL, BLOC1S1, BLVRB, BNIP3, BOLA2, BROX, BTF3, BUD23, BZW1, C11orf24, C12orf57, C12orf75, C18orf32, C19orf53, C1GALT1, C1QBP, C1orf122, C6orf136, C8orf33, C8orf76, C9orf78, CACNA2D2, CALR, CAMK2D, CASC3, CAT, CBR4, CCDC24, CCNH, CD164, CD320, CD46, CD59, CD81, CDH10, CDIPT, CDK4, CDS2, CELF1, CEP15, CERS2, CHCHD1, CHCHD2, CHCHD5, CHID1, CHLSN, CHMP5, CHTF8, CHTOP, CIAO2A, CKLF, CKMT1A, CKS1B, CLPP, CMC1, CMTM4, CMTM8, CNNM1, CNNM2, CNOT11, CNPY2, COG5, COMMD1, COMMD3, COMMD7, COPRS, COQ9, COX16, COX17, COX4I1, COX5B, COX6B1, COX6C, COX7A1, COX7A2, COX7B, COX7C, COX8A, COXFA4, CPQ, CPSF6, CREBRF, CREG1, CRELD1, CSNK2B, CSRP1, CTBS, CTNNBL1, CUTA, CYB5D2, CYC1, CZIB, DAD1, DBI, DCTN3, DCTN6, DCXR, DDIT4, DDT, DDX18, DDX42, DENND4C, DGCR2, DGUOK, DMAC1, DMKN, DNAJB6, DNAJC19, DNAJC8, DNPEP, DPCD, DPM3, DPP7, DPY30, DSG2, DSTN, DTNA, DUSP5, DUT, DYNC1LI1, DYNLRB1, DYRK4, E2F4, EBP, ECD, ECHS1, ECI1, EDF1, EEF1A1, EIF1, EIF1AX, EIF1B, EIF2B5, EIF3F, EIF3I, EIF3K, EIF4E3, EIF4EBP1, ELF3, ELOB, ELP2, EMC6, EMC7, EMC8, EMD, ENPP5, ENTPD6, EPS15, ERH, ERP29, ETFA, EXOSC7, FAM174C, FAM3B, FAP, FAU, FBLN7, FBXO42, FH, FHL1, FIBP, FIP1L1, FIS1, FKBP11, FKBP1B, FKBP8, FKBP9, FNIP2, FOXK2, FTH1, FUCA1, GABARAPL2, GADD45G, GATD3, GLB1, GLRX3, GLUD1, GM2A, GMPR2, GNAQ, GNB5, GNG12, GNPAT, GOLM2, GOLT1A, GOT1, GOT2, GPAA1, GPR75, GPRC5C, GPX1, GPX3, GRHPR, GRIA3, GSTO2, GSTP1, GSTT2, GTF2A2, GTF2E2, GUK1, GUSB, H1-10, H2AJ, H2AZ1, H2AZ2, H3-3A, HACD3, HADHB, HAT1, HBS1L, HDHD3, HDHD5, HEBP2, HINT2, HMGXB4, HNRNPAB, HNRNPL, HSD17B10, HSD17B12, HSD17B14, ICMT, ID1, IER3IP1, IFI27L2, IFT43, IGFBP2, IMMT, IMPDH2, INTS10, IRF6, IRS2, ITFG1, ITSN1, JTB, KARS1, KAT8, KIAA2013, KIF13B, KIF9, KLHL41, KRT18, KRTCAP2, LAMTOR4, LAMTOR5, LAPTM4B, LETMD1, LGMN, LIN7B, LIPA, LLGL2, LMAN2, LNX1, LRRC8D, LRRFIP1, LSM10, LSM4, LSM7, LYPLA1, LYSET, MACROH2A1, MALSU1, MANBAL, MANSC1, MAP1LC3B, MAPK8IP2, MAPRE1, MBIP, MBP, MCOLN3, MDH1, MDP1, MEA1, MED6, MEMO1, METTL23, METTL3, MGST2, MICOS10, MICOS13, MIEN1, MIF, MIMS2, MLLT11, MMADHC, MOB1B, MORN2, MORN4, MPDZ, MPI, MPV17, MRPL13, MRPL14, MRPL18, MRPL20, MRPL21, MRPL23, MRPL24, MRPL27, MRPL33, MRPL35, MRPL36, MRPL37, MRPL40, MRPL41, MRPL43, MRPL51, MRPL53, MRPL54, MRPL55, MRPS11, MRPS14, MRPS16, MRPS21, MRPS22, MRPS23, MRPS24, MRPS26, MRPS28, MRPS33, MRPS34, MT1X, MTA3, MTERF4, MTHFS, MTPAP, MUC1, MYL12A, MYL6, MYL6B, MZT2B, NAA20, NAA38, NAE1, NCALD, NCOA4, NCSTN, NDUFA1, NDUFA11, NDUFA13, NDUFA2, NDUFA5, NDUFA7, NDUFA9, NDUFAB1, NDUFAF3, NDUFAF8, NDUFB1, NDUFB10, NDUFB11, NDUFB2, NDUFB4, NDUFB5, NDUFB6, NDUFB7, NDUFC1, NDUFC2, NDUFS1, NDUFS4, NDUFS5, NDUFS7, NEDD8, NENF, NFU1, NHP2, NICN1, NICOL1, NIPA2, NIPSNAP3A, NIT2, NME1, NME2, NME3, NOP10, NPC2, NSF, NUCB1, NUDCD2, NUDT16L1, NUP133, NXT1, OAT, OAZ1, ORC3, ORC6, ORMDL2, OSER1, OVCA2, P4HA2, P4HTM, PAM16, PARK7, PARN, PARP9, PCCB, PCMT1, PDCD2, PDCD2L, PDCD6, PDE6D, PDE9A, PDIA3, PDK3, PDXDC1, PELI2, PET100, PEX11B, PEX19, PFDN5, PGAM1, PGLS, PGM1, PHB1, PHPT1, PIGC, PIGP, PIGT, PIM3, PLBD2, PLS1, PMM1, PMVK, PNISR, PNKD, POLR2G, POLR2J, POLR2J2, POLR2K, POMP, POP7, PPA1, PPA2, PPHLN1, PPIF, PPP2CB, PPP2R1B, PPP2R2D, PPP3CB, PPY, PRDX3, PRDX4, PRDX6, PRXL2A, PSMA1, PSMA3, PSMA5, PSMB3, PSMB4, PSMC2, PSMD10, PSMD13, PSMD8, PSMG2, PSMG3, PTK2, PTPRN2, PTS, PTTG1IP, PVR, PYGB, QPCT, R3HCC1L, RAB29, RAB2A, RAB3C, RABAC1, RAC1, RACK1, RAE1, RAP2B, RB1, RBM47, RBMX2, RBX1, RCN1, REEP3, RFK, RHEB, RIPK4, RNASE4, RNASEH2C, RNASET2, RNPEP, RNPS1, ROMO1, RPF2, RPL12, RPL13, RPL15, RPL17, RPL19, RPL21, RPL22, RPL23A, RPL24, RPL27, RPL27A, RPL30, RPL32, RPL35, RPL36, RPL37, RPL38, RPL4, RPL8, RPL9, RPLP0, RPLP1, RPLP2, RPS10, RPS10-NUDT3, RPS12, RPS13, RPS15, RPS17, RPS19, RPS19BP1, RPS2, RPS25, RPS27L, RPS28, RPS4X, RPS6, RPS7, RPS8, RPS9, RPSA, RPSA2, RRP36, RSAD1, S100A6, SAE1, SAMM50, SAP18, SCAF8, SCARB2, SCP2, SDC2, SDCBP, SDF2, SDF4, SDHA, SDHAF2, SDHB, SDHC, SEC13, SEC61G, SEH1L, SEPHS2, SEPTIN11, SERF2, SERPINE2, SERPINI1, SETD3, SF3B6, SFXN1, SIAH1, SIVA1, SKIC8, SLBP, SLC11A2, SLC15A4, SLC25A28, SLC25A33, SLC25A5, SLC30A5, SLC35B1, SLC36A4, SLC38A10, SLC48A1, SLC50A1, SMAD1, SMARCA2, SMARCD3, SMDT1, SMIM19, SMIM26, SMIM7, SMYD2, SNRNP25, SNRNP27, SNRNP35, SNRPC, SNRPD1, SNRPD2, SNRPD3, SNRPE, SNRPF, SNRPN, SNU13, SNX3, SNX6, SOD1, SPCS1, SPG11, SPINT2, SPRYD4, SPTSSB, SRA1, SRP14, SRSF9, SS18, SSR2, SSR4, STARD3NL, STK40, STOML2, STX12, STX8, STYXL1, SUB1, SUCLG1, SUGP2, SUMF2, SUMO3, SYAP1, SYNGR4, SYNJ2, TADA1, TAF9, TAPT1, TARBP1, TBC1D22B, TBCA, TBCC, TECR, TFDP1, TFRC, THAP4, THOC7, TIAM1, TIMMDC1, TM2D1, TM4SF4, TM7SF3, TMA7, TMBIM4, TMCO1, TMED3, TMEM101, TMEM106C, TMEM128, TMEM147, TMEM14C, TMEM163, TMEM176A, TMEM178B, TMEM205, TMEM230, TMEM256, TMEM258, TMEM35B, TMEM59, TMEM59L, TMEM60, TMEM69, TMEM9, TNFRSF21, TOMM5, TOMM6, TPCN1, TPI1, TPM4, TRAPPC4, TRIB3, TRIR, TRMT112, TRPT1, TSG101, TSLIG1, TSPAN31, TSPAN7, TSTD1, TTC39A, TTR, TUBA1B, TUFM, TXNDC17, TXNL4A, UBA52, UBE2F, UBE2J1, UBE2L6, UBE2M, UBE2V2, UBL5, UGP2, UQCR11, UQCRB, UQCRC1, UQCRC2, UQCRFS1, UQCRH, UQCRQ, UROS, USF2, USP25, UXT, VAMP8, VDAC3, VKORC1, VKORC1L1, VPS16, VPS25, VPS26B, VPS35L, VPS41, VTA1, WASHC3, WASHC5, WDR33, WDR54, WDR83OS, WHR1, WIPI2, XPNPEP1, XRCC6, YBEY, YIF1A, YRDC, YTHDF1, YTHDF2, ZCCHC17, ZDHHC5, ZDHHC9, ZFAND2B, ZFAND6, ZHX1, ZNF236, ZNF337, ZNF467, ZNG1B, ZNG1F, ZNHIT1, ZNHIT3, ZRANB2, ZSCAN18
Column: supp_db15-0039_DB150039SupplementaryData3.xlsx-supplemental_table3_heatmap_clu-Unnamed_8
Caption: Supplementary Data

Paper: PMC4542439 (part 2 of 2)
